Gene lists read by software from the paper's tables and supplementary files (Rummagene). Names were converted to human gene symbols, whatever the organism studied; row order is not kept.

Genes (49): AR ESR1 ESR2 ESRRA ESRRB ESRRG HNF4A HNF4G HR NR0B1 NR0B2 NR1D1 NR1D2 NR1H2 NR1H3 NR1H4 NR1I2 NR1I3 NR2C1 NR2C2 NR2E1 NR2E3 NR2F1 NR2F2 NR2F6 NR3C1 NR3C2 NR4A1 NR4A2 NR4A3 NR5A1 NR5A2 NR6A1 PGR PPARA PPARD PPARG RARA RARB RARG RORA RORB RORC RXRA RXRB RXRG THRA THRB VDR
Column: jcav08p0852.nxml--Variable
Caption: analysis, we found that age, pT stage, pN stage, pathological stage, ESRRA, NR1H3, NR1H4, NR**2**  Univariate and multivariate Cox proportional hazards analysis of nuclear receptor gene expression and overall survival for patients with bladder cancer in TCGA cohortHRAgeGenderTumor subtypepT stagepN stageapM stageaPathological stageHistological gradeFamily historySmoking statusaARESR1ESR2ESRRAESRRBESRRGHNF4AHNF4GNR0B1NR0B2NR1D1NR1D2NR1H2NR1H3NR1H4NR1I2NR1I3NR2C1NR2C2NR2E1NR2E3NR2F1NR2F2NR2F6NR3C1NR3C2NR4A1NR4A2NR4A3NR5A1NR5A2NR6A1PGRPPARAPPARDPPARGRARARARBRARGRORARORBRORCRXRARXRBRXRGTHRATHRBVDR

Paper: PMC5381174
